Source: Rummagene, which extracts columns of genes from supplementary tables. Genes are given as human symbols even where the study used another organism, and not in the table's order.

Genes (9): TP53BP1 AURKC PLEKHG5 ELAPOR1 NPEPL1 TTLL5 DIP2C BAHCC1 PIK3CA
Column: pone.0086940.s006.docx-0-Gene
Caption: least one synonymous variant or one variant that was predicted to be benign (Supplementary **Table S3**)  Variant details for genes with novel tier 2 variants in two or more patients. (DOCX)  Click here for additional data file

Paper: PMC3908952
